Gene lists read by software from the paper's tables and supplementary files (Rummagene). Names were converted to human gene symbols, whatever the organism studied; row order is not kept.

Genes (15): ABCG1, CYP46A1, CYP7A1, DHCR24, HMGCR, INSIG2, MSMO1, SETD9, SOAT1, SQLE, SREBF1, SREBF2, STS, SULT2B1, TP53
Column: 13287_2026_5158_MOESM2_ESM.xlsx-GO_Molecular_Function-Genes

Paper: PMC13644116
